Paper: PMC12507634
Gene lists read by software from the paper's tables and supplementary files (Rummagene). Names were converted to human gene symbols, whatever the organism studied; row order is not kept.

Column: fendo-16-1652178.nxml-Table_2-Gene_symbol
Genes (10): CAMK2G, CSF1R, ALDOC, TUBA4A, G6PD, RTN1, PARP8, GZMK, PLAUR, HP

Column: Table1.docx-0-Gene_Name
Genes (79): B3GNT8, UPP1, BRWD3, QSOX1, CATSPER1, NLRX1, TUFT1, EXTL3, CHST12, ADRA1A, LATS2, DNTTIP1, GMPR2, RTN1, ZNF503, FBXL2, PKP4, CAMK2G, PGM5, GHRL, DOCK5, LRG1, CARS2, PRPF6, TUBA4A, SLC9D1, PTPRJ, SAMD8, BMX, CSF1R, C5AR2, TYSND1, FXYD6, IQSEC1, MCEMP1, CDH26, CACNA1E, NQO2, PLAUR, AGFG1, NT5C2, ALDOA, SLC22A4, IDS, PARP8, CHRNA10, DNAJB12, SRA1, ANKRD11, CYP4B1, MAFF, ARAP3, G6PD, ANKRD33, NCF4, ACOT9, TMEM25, KATNIP, UBTD1, VDR, TMLHE, HP, RAB35, ECHDC3, RBMS2, ALDOC, KDM2A, CARHSP1, GZMK, CAMK1D, SIPA1L2, SLC38A2, ORMDL3, SLC2A11, FAM53C, CR1, SLC25A24, LSMEM1, ZFYVE1
